Paper: PMC8606581
Gene lists read by software from the paper's tables and supplementary files (Rummagene). Names were converted to human gene symbols, whatever the organism studied; row order is not kept.

Column: fonc-11-770103.nxml--Unnamed_0
Caption: SNORA50A were selected. Univariate analysis results using these selected 20 genes are shown in **Table 3**  Univariate analysis for overall survival of 20 selected genes correlated with BRCA1PGK1FBLN5CCR6CEP170FZD1SNORD35ACOL1A2RECKSNORA75SNORA2BSERINC5SNORA11DMAPK14SNORD21SDHAP3TMSB4XLAMB1SNORD8SCARNA5SNORA50A
Genes (11): CCR6 CEP170 COL1A2 FBLN5 FZD1 LAMB1 MAPK14 PGK1 RECK SERINC5 TMSB4X

Column: Table_1.docx-0-gene
Caption: (GSEA) results showed one up-regulated pathway and one down-regulated pathway in cervical cancer ( **Supplementary Table S2**)  Click here for additional data file
Genes (247): ACAD10 ACBD3 ACBD7 AHNAK AIFM1 AK2 ANTXR1 AP1B1 ARHGEF35 ASF1B ASPM AUNIP AURKA BAG5 BOLA3 BTG3 C1R C6orf47 CALD1 CAPN7 CASP6 CC2D1B CCDC59 CCDC77 CCNB1 CCR6 CCSAP CD276 CD84 CDC25C CDC45 CDC50B CDC7 CDCA4 CDKN2A CDT1 CENPH CENPM CENPN CENPU CEP170 CEP83 CERS6 CISD1 CIT CKAP2 CKAP2L CKS1B COL1A2 COP1 COX5A CPSF2 CREB1 CS CSTF2 CYB5B CYB5R2 CYP2U1 CYREN DDX28 DDX55 DEK DENND1B DEPDC1B DIPK2B DIS3L DNAJB11 DNASE2 DROSHA DSCC1 DSEL E2F2 EAPP EEF2K ERBB2 FAM53C FANCC FANCI FBLN1 FBLN5 FN3KRP FOXN3 FZD1 GADD45A GCNT2 GGH GLMN GNA12 GON4L HCCS HEATR6 HELLS HINT3 HMGB2 HYCC1 ID2 IGF1 ILDR1 IMMT INO80D INTS7 ISLR KIF15 KIF20B KIF2C KLF5 KLHL28 LAMB1 LBH LGALS8 LIN54 LMNB2 LMOD1 MAGEH1 MAPK14 MAPKAPK5 MASTL MCM10 MCUB MGA MID1IP1 MND1 MRPL11 MRPL13 MRPS18B MTFP1 MTRFR MTX1 MYL9 MYO10 NAA60 NAIF1 NDUFAB1 NEK2 NETO2 NHERF1 NIPA1 NR2C2AP NR2F6 NUDT15 NUP107 NUP62CL NUSAP1 OSTC PARP1 PDZRN3 PERP PGAP2 PGK1 PLK1 PNPO POLA2 POLE3 POLQ POSTN PPIH PPM1G PPP1R12B PPP4R1 PRDX4 PRNP PRRX1 PSMC5 PSME3 PTRHD1 PTTG1 R3HDM1 RAB43 RAD21 RAD54L RBM3 RBM48 RBPMS RECK RHOJ RMI1 RNASEH2A RNF114 RNF216 ROMO1 RPA2 RPL10A RPL22 RPL26 RPL30 RPS25 RPS3 RPS8 RPS9 RTKN RUMY4 S1PR1 SAP30L SARNP SCRIB SCYL2 SDHAF3 SDHC SERINC5 SLC1A5 SLC25A13 SLF1 SMC2 SMG5 SNAPIN SOCS3 SOCS5 SPATS2 SRRM1 SRRT ST6GALNAC2 STK24 SUMO1 SYNC TCEAL1 TDP2 TIMM17B TIMP2 TMSB4X TMX1 TNFRSF10B TPM1 TRAF3IP2 TRIM7 TRIP13 TROAP TTK TUBA1B TXNDC17 TXNDC9 UBA5 UBA6 UBAC2 UBB USP1 WSB2 YES1 YWHAG ZCCHC10 ZDHHC23 ZDHHC5 ZNF106 ZNF134 ZNF146 ZNF672 ZNF75D ZNRF2
